Gene lists read by software from the paper's tables and supplementary files (Rummagene). Names were converted to human gene symbols, whatever the organism studied; row order is not kept.

Genes (19): BCL2A1 C5AR1 CASP1 CCL4 CCR1 CD163 CXCL2 FCGR2A FGR ICAM1 ITGB2 LILRB2 MMP9 NCF2 NCF4 SELP TLR2 TLR8 TNFRSF1B
Column: 41598_2025_Article_95125.nxml-Table_1-MCC; 41598_2025_Article_95125.nxml-Table_1-EPC

Genes (19): C5AR1 CASP1 CCL4 CCR1 CD163 CDH5 CXCL2 FCGR2A FGR ICAM1 ITGB2 LILRB2 MMP9 NCF2 NCF4 SELP SPP1 TLR2 TLR8
Column: 41598_2025_Article_95125.nxml-Table_1-MNC; 41598_2025_Article_95125.nxml-Table_1-Degree

Genes (19): C5AR1 CASP1 CCL4 CCR1 CD163 CDH5 FCGR2A FGR ICAM1 ITGB2 LILRB2 LYN MMP9 NCF2 NCF4 SELP SPP1 TLR2 TLR8
Column: 41598_2025_Article_95125.nxml-Table_1-Closeness

Genes (19): BCL2A1 C5AR1 CASP1 CCL4 CCR1 CD163 FCGR2A FGR ICAM1 ITGB2 LILRB2 LYN MMP9 NCF2 NCF4 PLAUR SELP TLR2 TLR8
Column: 41598_2025_Article_95125.nxml-Table_1-Radiality

Genes (16): CEBPA ETS1 ETS2 HDAC1 HIF1A IRF1 KLF5 NFKB1 NFKBIA PPARG RELA SIRT1 SP1 SPI1 STAT1 STAT3
Column: 41598_2025_Article_95125.nxml-Table_2-Key_TF

Paper: PMC11953266
